Paper: PMC3273467
Gene lists read by software from the paper's tables and supplementary files (Rummagene). Names were converted to human gene symbols, whatever the organism studied; row order is not kept.

Column: pone.0031605.s008.xls-Hoja1-Unnamed_1
Caption: PRC2 targets in ESC: p = 0.024 and OR = 2.4 (Figure 3 and **Table S5**)  Differentially methylathed genes between TET2-wt and TET2-mut CMML patient samples. Gene Name; Red: Genes hypermethylated in TET2-mut respect to TET2-wt CMML samples; Green: Genes hypermethylated in TET2-wt respect to TET2-mut CMML samples. CpG ISLAND; TRUE: probe inside in CpG island; FALSE: probe outside CpG island. POLYCOMB; NO: no taget of Polycomb group; YES: target of Polycomb group; UD: unknown. PROMOTER CLASS: HCP: high CpG content; ICP: intermediate CpG content; LCP: low CpG content; UD: unknown. miRNA; NO: no annotated miRNA in gene sequence. snoRNA; NO: no annotated snoRNA in gene sequence.(XLS)  Click here for additional data file
Genes (52): AIM2 AMT ATP8A2 BHMT C1orf87 CALCA CAMK1G CCIN CD48 CFAP44 CFAP91 ERVFRD-1 GGT1 GNMT GPR25 GPR6 GRM6 HCAR3 HOXB8 HSPA2 IRX2 KCNC1 KCNN2 KCTD14 KRT72 LAX1 MALL MCHR1 MRPL41 MS4A1 MYF5 NKG7 PCDHB2 PDE4C PKP1 POU4F2 RAB36 RSPH9 SCUBE3 SHROOM1 SLC15A3 SLC22A12 SP140 TRAF1 TRPM3 VHL WNK2 WT1 ZIC1 ZNF385D ZNF560 ZNF577

Column: pone.0031605.s006.xls-Hoja1-Unnamed_1
Caption: to 249 unique genes; most detected by the methylation threshold analysis (Figure 1 and **Table S3**)  Differentially methylathed genes between CMML patient samples and healthy donor samples. Gene Name; Red: Genes hypermethylated in CMML samples; Green: genes hypomethylated in CMML samples. CpG ISLAND; TRUE: probe inside in CpG island; FALSE: probe outside CpG island. POLYCOMB; NO: no target of Polycomb group; YES: target of Polycomb group; UD: unknown. PROMOTER CLASS: HCP: high CpG content; ICP: intermediate CpG content; LCP: low CpG content; UD: unknown. miRNA; NO: no annotated miRNA in gene sequence. snoRNA; NO: no annotated snoRNA in gene sequence.(XLS)  Click here for additional data file
Genes (229): ABCC11 ABO ACMSD ACTN2 ADAMTS18 ADRA1A ADRA2B ADRA2C ADRB1 ADTRP AFAP1 AHCY AIM2 ALOX15B ANKMY1 APOE AQP5 ATP10A ATP8A2 BARHL2 BCAS1 BHMT C1QB C1orf87 CALCA CAMK1G CASP14 CATSPER1 CCDC185 CD164L2 CD48 CDKN2A CEACAM4 CELSR1 CHDH CHMP7 CKMT2 CLEC11A CLTCL1 CMTM5 CNFN COL21A1 COMP COX7A1 CPLX2 CRMP1 CSGALNACT1 CTSZ CXADR CYB5R3 CYP2E1 CYP4F3 DCC DDR2 DEFA1 DEGS1 DENND2D DPP4 DSC3 DTL EPHX3 ERVFRD-1 EYA4 FBLN2 FERRY3 FGF1 FGF12 FGF23 FGR FSTL1 GABRD GAPDHS GAS2 GAST GATA4 GATAD2B GCM2 GNA11 GNB3 GNMT GP5 GPC2 GPR180 GPR26 GPR39 GPR6 GPR78 GRIA2 GRIK2 GUCY2C H1-1 HHIP HOXA2 HOXC11 HS3ST2 HSD17B4 HSPA2 HTR1E ICA1L IGSF21 IL18RAP IL22RA1 IL2RA IRX2 ITGB1BP1 KCNC3 KCNIP3 KCNQ1 KCTD12 KLHL1 LAMA2 LAMC2 LAX1 LHCGR LIME1 LTBR LTF MCHR2 MICAL1 MMP10 MOXD1 MPDZ MRPL41 MSX1 MYF6 NAV1 NCOR2 NDUFB10 NEK3 NME5 NUP98 OR2W1 ORAI2 OSMR OTOP1 OTOP3 OTX2 PARVG PAX3 PAXX PCDH12 PCDH8 PCDHA13 PCDHB1 PCDHB14 PCDHB15 PCDHB2 PCDHGA12 PCDHGB4 PDE4C PDZRN3 PHACTR3 PIERCE1 PITX2 PLA2G2E PLPP3 POU4F2 PPDPF PPP1R7 PROKR2 PRX PSKH2 PTAFR PTDSS1 PTGIS PTPRN RAD50 RARRES1 RBFOX1 RBP1 RCN3 RNASE11 RNH1 RYR1 SAE1 SCEL SCG3 SCGN SCMH1 SCUBE3 SETD4 SGCD SH3GL2 SHROOM1 SLC15A3 SLC39A14 SLC52A3 SLC5A1 SLC5A8 SMYD4 SP140 SPAG6 SPATA31E1 SPMIP5 SPN SRD5A2 SST SSTR4 STEAP4 STMN2 SULF1 SULT1C2 SUMO3 SUSD1 TAT TBATA TCL1A TGFBI TOP1MT TPRG1 TRAF1 TRAK1 TRPM3 TSPYL5 UGT3A1 UTS2 VSTM2L WNK2 WT1 ZDHHC3 ZIC1 ZNF177 ZNF385D ZNF454 ZNF540 ZNF541 ZNF577 ZNF581 ZNF677
